Paper: PMC8224974
Source: Rummagene, which extracts columns of genes from supplementary tables. Genes are given as human symbols even where the study used another organism, and not in the table's order.

Column: pone.0237055.s008.csv--target
Caption: Accession numbers for data retrieved from ENCODE are available in **S1 Table**  Sample information for DNA binding proteins in study.(CSV)  Click here for additional data file
Genes (153): BCLAF1, DNMT1, CBFA2T2, GATAD2B, LEF1, PHF21A, ATF3, PKNOX1, NONO, NR2F1, AFF1, IKZF1, HDAC1, SP1, NFIC, NFXL1, LARP7, THRAP3, KAT8, ZNF282, ARHGAP35, ZBTB33, KHSRP, FOXM1, E4F1, RNF2, CTBP1, RB1, THRA, HLTF, PYGO2, RUNX1, ZNF592, SUPT5H, POLR2A, SMARCE1, MTA3, EHMT2, TAF9B, SMARCA5, NCOA6, ZBTB8A, ZNF830, EGR1, ZNF318, EMSY, XRCC3, TRIP13, MYBL2, CDC5L, CREB3L1, ATF4, ASH1L, DPF2, DDX20, BRD9, ZC3H8, MNT, ZNF316, NCOA2, ATF7, MTA1, SMARCA4, EWSR1, ESRRA, ATF2, FOXA1, SNIP1, MGA, TARDBP, MITF, KDM1A, ARID1B, COPS2, ZSCAN29, NBN, E2F8, CHAMP1, MCM2, FOXK2, NUFIP1, MCM3, E2F1, SMARCC2, HDAC2, GMEB1, MCM7, ZNF24, ZBTB2, BCOR, ZNF639, TRIM24, KDM4B, ZBTB40, TRIM25, ELF4, ZBTB5, MIER1, ZFP91, ELF1, ZEB2, ZZZ3, TRIM28, YBX1, MTA2, REST, E2F7, NCOA1, MEIS2, BRCA1, HDGF, NKRF, MLLT1, DACH1, ZNF407, L3MBTL2, ZNF184, MCM5, SIN3B, TOE1, HES1, RAD51, ARID2, GATAD2A, RFX1, TAL1, PRDM10, NRF1, CSDE1, CC2D1A, ILF3, NFATC3, ZNF280A, YBX3, PHF20, SOX6, GTF2F1, CBFA2T3, RLF, ARNT, HDAC3, NR0B1, NCOR1, NCOA4, SKIL, POLR2B, NFRKB, NR2C1, NR3C1, GABPB1, EP400, TCF12, PHB2

Column: pone.0237055.s010.csv--dbp
Caption: genomic features: TSS, intronic, exonic, transcriptional termination sites, promoter, and intergenic (S3 Fig and **S3 Table**)  Homer peak annotations of soverlap with genomic features.This table contains the fraction of peaks (per DBP) overlapping several genomic features.(CSV)  Click here for additional data file
Genes (157): ILF3, NFIC, ZNF512, ATF4, ARID2, MITF, ZNF407, SP1, L3MBTL2, PHF21A, TAF7, ZNF592, SOX6, GATAD2A, TAF9B, NFE2, CTBP1, ZNF184, ZNF740, EMSY, ZBTB5, TARDBP, PKNOX1, POLR2A, EWSR1, CAVIN1, KLF13, HLTF, RB1, KLF1, SIN3B, GTF2F1, ASH1L, E2F1, SMARCA4, PRDM10, ATF2, EP400, ZEB2, NFATC3, TSC22D4, ZNF282, AFF1, MTA2, EGR1, RFX1, ELF1, ZBTB40, LARP7, TRIM28, CEBPG, BRD9, PTTG1, IRF1, BCOR, E2F8, HDAC3, E2F7, MCM3, HDAC8, RAD51, ILK, NFXL1, MAFG, TOE1, NR2F1, RNF2, POLR2H, ZZZ3, GTF2A2, GABPB1, PYGO2, ZNF639, ZBTB33, ELF4, REST, NBN, KDM1A, IRF9, NFRKB, CBFA2T2, NKRF, IKZF1, MGA, SNIP1, HDGF, POLR2B, GMEB1, NRF1, MEF2D, CDC5L, HDAC2, ZNF507, MTA3, ATF1, MLLT1, CREB3L1, SMARCC2, FOXM1, HDAC1, ZBTB2, PHB2, CEBPB, ARHGAP35, SMARCE1, DACH1, MIER1, NONO, ZNF316, BRCA1, FOXK2, RUNX1, NCOR1, LEF1, RELA, ZSCAN29, HINFP, NR2C1, MNT, PBX2, ZFP91, CHAMP1, ID3, NFE2L1, ESRRA, TEAD2, CBFA2T3, MTA1, RLF, ZNF24, TCF12, SUPT5H, ARID1B, THRAP3, KHSRP, PHF20, NCOA6, ZNF280A, CREB3, MYBL2, ETV1, ATF3, MEIS2, DDX20, TRIM24, CC2D1A, EHMT2, E4F1, SMARCA5, SKIL, TAL1, NR4A1, DIDO1, GATAD2B, DPF2, ATF7, HES1
